Gene lists read by software from the paper's tables and supplementary files (Rummagene). Names were converted to human gene symbols, whatever the organism studied; row order is not kept.

Genes (5): GAPDH, ITGAL, ITGAM, NLRC4, NLRP3
Column: OMCL2022-3415528.pdf-11-ASC

Genes (7): CXCL5, GAPDH, ITGAL, ITGAM, ITGB2, NLRC4, TXK
Column: 3415528.f7.docx-0-Name
Caption: SI2: Table S1: primer used for qPCR  Click here for additional data file

Paper: PMC9706253
